Source: Rummagene, which extracts columns of genes from supplementary tables. Genes are given as human symbols even where the study used another organism, and not in the table's order.

Genes (12): SLCO1C1, SLCO4A1, SLCO2B1, SLCO3A1, ABCC4, CCL21, SLC22A1, SLC22A8, SLCO2A1, ABCB6, SLC22A2, SLC22A6
Column: v1.xml-Table_1-Family

Paper: PMC13702198
